Paper: PMC3858250
Gene lists read by software from the paper's tables and supplementary files (Rummagene). Names were converted to human gene symbols, whatever the organism studied; row order is not kept.

Column: pone.0081680.s001.xlsx-Sheet1-Unnamed_0
Caption: also selected among the genes for LRFS. The lists of genes are listed in **Table S1**  Lists of genes selected to construct MRS for DSS and LRFS. (XLSX)  Click here for additional data file
Genes (89): PCBD1, PLCB4, UBE2V2, NUFIP1, SCRN1, SLC28A3, RGPD1, ARPC5L, P3H2, LRRC42, PKIB, TIMM23, CFLAR, PPIL1, BAG3, INSIG1, CCDC15, FOXP1, GPR83, RAD23B, ALPG, RNF135, LEPROT, RPL8, TMEM63A, SYNJ2BP, DYRK2, RILPL1, OPA1, DDX21, CNBP, ABHD12B, DHRS9, CDK13, BANF1, PHKB, SPTLC1, CAB39L, MRM2, MED30, ACAT2, DNAJC12, TPI1, ZNF641, GSDMA, H4C3, HESX1, RND1, RPS24, CNNM3, NDUFB5, RIDA, RPL29, UQCRB, CKS2, SGCE, SPARCL1, MTFR1, DQX1, UGGT1, TXN, GGH, FDFT1, ARL6IP1, PSMC1, CUEDC1, KBTBD2, BCL11A, ACAP2, PYY, LARGE1, ZNF827, MRPS28, CHMP2B, ERRFI1, LRP8, CHN2, ECD, DCDC2, SCD, INTS1, ACTG1, DUSP22, CHMP1B, FGFBP1, CNOT9, RSRC1, CTNNAL1, GAL
